Paper: PMC3038286
Source: Rummagene, which extracts columns of genes from supplementary tables. Genes are given as human symbols even where the study used another organism, and not in the table's order.

Column: IJPhS-70-614.nxml--Formulation
Caption: The release exponent n and R2 values for the formulations are given in the **Table 4**  RELEASE EXPONENT (N) AND R2 VALUESF5F6F7F8F9F10
Genes (6): F7 ATP5PF F8 F9 F10 F5
